Paper: PMC11130299
Gene lists read by software from the paper's tables and supplementary files (Rummagene). Names were converted to human gene symbols, whatever the organism studied; row order is not kept.

Column: 41598_2024_62710_MOESM8_ESM.xlsx-Sheet1-Supplementary_Table_S6_The_473_proteins_only_in_the_Flag_group
Genes (472): PFKP, NCKAP1, SNTB2, HAT1, RBM25, ACTN1, FAR1, ZNF787, EIF5B, RPS21, NUP50, DHX37, EIF2AK2, THOC2, NUP153, CPOX, RRP1, STT3A, SRPRB, YTHDF2, METTL8, SRSF5, RRBP1, RPA3, DEK, ZMYND8, CALU, FKBP4, NDC1, POLR1A, SNX27, EIF2A, H1-10, MYL6, RBM22, COPZ1, STXBP3, RRP7A, ERAL1, MCAT, ERC1, CLU, RRM1, MAGOH, HNRNPH2, MRPL54, ACADS, ZC3H13, OXNAD1, RAE1, ACTN4, CPSF4, HEXB, LLGL2, ARL2, EEF1E1, PSMC2, EXOSC2, SF3B4, PPP1CA, MBD1, SMARCC1, USO1, YTHDF1, CYB5R1, KLC2, PPIH, MYH3, APTX, HK2, NCAPH, PFAS, GLDC, TSG101, EGLN1, SMCHD1, DCTN4, HSPA4L, SNRNP40, MAPK3, RAVER1, GPD2, NUDT21, PPM1F, DCAKD, PAPOLA, MRPL10, FOXRED1, SLC39A7, LIN7B, PSME3, GCN1, MSH6, SRSF6, WDR59, REPIN1, VWA8, PARS2, ARID1B, HDAC2, KIF5B, PNO1, MECR, TOMM22, SCYL1, TRMT61B, NARS1, RBM17, UBR5, PNKP, HSDL1, NUP155, LSM12, PABPN1, LARP4B, FHL1, RBM15, PFKL, RPRD1B, POGZ, LAMC1, SGPL1, NSMCE2, RFC1, CDC37, ARIH1, SKIC2, MYO6, GEMIN5, PLK1, UBAC2, NLRX1, DDX50, SPTLC1, MRPL2, MRPL22, TIAL1, RAD18, CYFIP2, PUS1, AAMP, ACTR1B, MAPK1, MYO1E, DDX52, SUN2, DECR2, TBCB, RDH14, SDHB, TIMM29, SNRPF, CNOT1, CBX3, CSTF2, TRMT5, SHPK, EIF2B4, EIF4A2, RPA2, ZCCHC8, SUCLG2, SNRPB2, GRHPR, QARS1, LUC7L2, RMDN3, NSUN5, WDR18, STAU2, FLOT1, HSD17B8, YWHAH, ZC3H15, NOL6, ZNF346, PKN2, PPHLN1, MRPL14, SAMHD1, RGPD3, DDX55, MRPL27, KRT15, GTF2F2, CTU1, HBS1L, SFXN4, MTA2, DBR1, SEH1L, IRS4, CC2D1A, GMPPA, THYN1, MRPS6, CUL1, ALDH2, ACAA2, PTGR3, PSMD12, CTBP1, EIF3K, LAMB1, TDRD3, MRPS10, XAB2, CHD7, NEK9, TRMT6, MCM4, C8orf33, ARIH2, DDX47, SEPTIN2, RRP15, DDX49, CAMK2B, TSLIG3A, U2AF1, SP1, KIF2A, MRPL19, STUB1, SF3A1, LSR, LYAR, CYFIP1, LARP7, EPB41L3, MARK2, HNRNPLL, TRIM3, ZC3H11A, AGAP3, THOC6, TP53, TMTC3, P4HA1, GEMIN4, EIF4E2, SNRNP70, POLR2C, KCTD3, NT5DC2, FIP1L1, PLOD1, CDC27, YTHDC2, YTHDF3, LRRC47, PITRM1, ARCN1, DCAF13, RAB13, TMEM11, AGPS, UPF3B, POLG, RBM8A, NUFIP2, ERH, LPCAT1, CAMSAP3, AKAP8, CSTF1, MGME1, TMEM214, CSTF3, CDK8, SORD, H1-0, ACADSB, DHX16, NCOA5, COA7, SMARCD1, MRPS33, PTBP3, WDR11, RBM33, FKBP3, HCFC1, GTPBP6, EMC2, VARS1, RPUSD3, RBBP6, FAU, POLD3, IK, ALDH3A2, UBA3, DNAJC3, NCBP3, PNN, RTN4, UTP14A, SUGP2, ESYT2, PPP1R12A, AHCYL1, SMNDC1, DHRS7B, PAWR, NCAPD2, PC, ALDH1L2, MRPL38, PLOD3, SEC16A, MFAP1, SMC3, SUCLG1, GEMIN2, MTCH1, RHOT1, HDGFL2, AP2B1, G6PD, SARS2, GYS1, CSE1L, RAB29, AGO2, SRRM2, SEC24A, IMPDH1, ZNF691, MRPL58, RBM45, AIMP1, DHX38, CSNK1A1, VPS35, COPB1, SLC27A4, WTAP, EP300, GSPT1, SPTBN2, EMG1, GTPBP10, METTL2B, DHX33, PGS1, B3GALT6, GAR1, METTL15, MRPS12, PATL1, ATIC, DCPH1, UBAP2, TTLL12, SASS6, RNASEH2A, SBF1, STK26, NUMA1, NOC4L, NDUFA9, KPNA1, AP3B1, HP1BP3, RBM34, CEP170, MRPS21, RRM2, NOL10, U2SURP, MRPL4, CARM1, PDS5A, UBTF, WDR26, MRPS31, RRP8, ALDH9A1, WDR12, LIG3, SEPTIN11, SEPTIN7, CAPZA2, HMGB3, PURA, ANKHD1, ESYT1, PPP4C, NOP53, SMARCA2, ANLN, TBL2, METTL3, DHX8, HDAC1, MEX3D, ACIN1, RNH1, TNPO1, SMARCA4, LLGL1, PRPF40A, ESD, TARBP1, CD2BP2, NUP133, GATAD2A, PHKG2, ZNF207, CCDC124, LAS1L, PSMD7, DDX46, SCAMP3, PPP2R2C, CCAR2, GAPVD1, APRT, CDK7, PDE12, PRORP, NEMF, NME6, MRPL55, NAMPT, SEC24B, DNAJB12, CLN6, KHDRBS3, EHD4, BLVRB, SRPK2, CDK9, SLC25A14, HAUS6, KIF20A, AP1B1, TPP2, SLC7A5, TRMT1, BAG2, RCN2, DCP1A, PPM1G, FHOD1, PFKFB2, CPNE1, ATP6V1B2, NDUFA12, CHTOP, MRPL43, FXR2, SF3A2, NADK2, HMGCL, BUD31, SH3GL1, GYG1, LUZP1, SCAF4, HNRNPUL2, UBA2, ACTR3B, NUP62, KLC1, FAM120A, HYOU1, NGDN, PPFIA1, SART1, PEF1
